Paper: PMC12380018
Source: Rummagene, which extracts columns of genes from supplementary tables. Genes are given as human symbols even where the study used another organism, and not in the table's order.

Column: jast-67-4-759.nxml-Table_4-Gene
Genes (13): CCDC197, CLMN, DDX24, ITPK1, OTUB2, PRIMA1, SERPINA1, SERPINA11, SERPINA12, SERPINA4, SERPINA5, SERPINA6, UNC79
